Paper: PMC9650055 (part 2 of 2)
Gene lists read by software from the paper's tables and supplementary files (Rummagene). Names were converted to human gene symbols, whatever the organism studied; row order is not kept.

Column: mmc5.xlsx-Proteins_Stimulated_astrcoyte_2-Gene_Symbol
Caption: Supplemental Table S7
Genes (730): A2M, ABI3BP, ACAA2, ACLY, ACO1, ACO2, ACOT7, ACTB, ACTC1, ACTN1, ACTN4, ACTR1A, ACTR2, ACTR3, ADAM10, ADAM9, ADAMTS1, ADAMTS12, ADAMTSL1, ADH5, ADSS2, AEBP1, AGRN, AHCY, AHNAK, AHSG, AK1, AKAP12, AKR1A1, ALB, ALCAM, ALDOA, ALDOC, ANGPT1, ANGPTL2, ANGPTL4, ANPEP, ANXA1, ANXA2, AP2A1, AP2B1, APEX1, APLP2, APOE, APP, ARCN1, ARF5, ARHGDIA, ARPC1A, ARPC1B, ARPC2, ARSB, ASAH1, ATF6B, ATIC, ATP5F1A, ATP5F1B, ATP6V1B2, ATP8B3, ATRN, AXL, B2M, B4GALT1, B4GALT5, BASP1, BGN, BMP1, BSG, BTD, C1QTNF1, C1R, C1RL, C1S, C3, CADM1, CALD1, CALR, CAMK2B, CAND1, CANT1, CAP1, CAPG, CAPN2, CAPZA1, CAPZA2, CAPZB, CARS1, CASP8, CAST, CCBE1, CCDC80, CCL2, CCL7, CCN1, CCN2, CCT2, CCT3, CCT4, CCT5, CCT6A, CCT7, CCT8, CD109, CD14, CD248, CD44, CD47, CD63, CD99L2, CDC37, CDH11, CDH2, CFH, CFI, CFL2, CHI3L1, CHI3L2, CHID1, CHRDL1, CHST3, CKAP4, CKB, CLIC1, CLIC4, CLN5, CLSPN, CLSTN1, CLSTN2, CLSTN3, CLTC, CLU, CNBP, CNDP2, CNN2, CNN3, COL11A1, COL12A1, COL14A1, COL16A1, COL18A1, COL1A1, COL1A2, COL3A1, COL4A2, COL4A5, COL5A1, COL5A2, COL6A1, COL6A2, COL6A3, COL7A1, COL8A1, COPB1, COPG1, CORO1C, CPD, CPE, CPQ, CPXM1, CPXM2, CRIM1, CRIP2, CRISPLD2, CSF1, CSPG4, CSRP1, CST3, CTBS, CTHRC1, CTSA, CTSB, CTSC, CTSF, CTSO, CTSS, CTSZ, CXCL1, CXCL10, CXCL11, CXCL3, CXCL5, CXCL6, CXCL9, CYB5R3, DAG1, DARS1, DCBLD1, DCBLD2, DCN, DCTN1, DCTN2, DDB1, DDX39A, DENR, DHX9, DKK3, DLD, DNASE2, DNPEP, DPP3, DPP7, DPYSL2, DPYSL3, DRAXIN, DSG2, DYNC1H1, DYNC1I2, ECHS1, ECM1, EDIL3, EEF1A1, EEF1G, EEF2, EFEMP1, EFEMP2, EHD2, EIF3B, EIF3CL, EIF4A1, EMILIN1, ENO1, ENPP2, ERAP1, ERAP2, ESD, EWSR1, EXT1, EXT2, FABP1, FAH, FAM20C, FAP, FASN, FBLN1, FBLN2, FBN1, FBN2, FERMT2, FGFR1, FH, FHL1, FHL2, FKBP10, FKBP3, FKBP5, FLNA, FLNB, FLNC, FN1, FNDC1, FSCN1, FST, FSTL1, FSTL3, FSTL5, FTH1, FUCA1, FUCA2, G6PD, GAA, GALNT1, GALNT10, GALNT2, GALNT5, GAPDH, GAS1, GAS2L2, GAS6, GBA1, GBE1, GBP1, GBP2, GCLC, GDF15, GDI1, GDI2, GFPT2, GGH, GLA, GLB1, GLG1, GLOD4, GLUD1, GNAS, GNB1, GNPTG, GNS, GOLM1, GOT1, GOT2, GPC1, GPC4, GPNMB, GREM1, GRN, GSN, GSR, GSTO1, GSTP1, H1-0, H1-3, H1-5, H2BC18, HAPLN1, HBB, HDGF, HEXA, HEXB, HGF, HLA-A, HLA-B, HLA-C, HMCN1, HMGA1, HMGA2, HMGB1, HNRNPA1, HNRNPA2B1, HNRNPA3, HNRNPAB, HNRNPC, HNRNPD, HNRNPH1, HNRNPK, HNRNPU, HNRNPUL2, HSP90AA1, HSP90AB1, HSP90B1, HSPA13, HSPA1A, HSPA4, HSPA5, HSPA8, HSPA9, HSPB1, HSPD1, HSPE1-MOB4, HSPG2, HTRA1, HUWE1, ICAM1, ICOSLG, IDH1, IDO1, IDUA, IFI30, IGF2R, IGFBP2, IGFBP3, IGFBP4, IGFBP5, IGFBP6, IGFBP7, IL1R1, IL33R, IL6, IL7R, ILF2, ILF3, IMPA1, INHBA, INS-IGF2, IQGAP1, ISG15, ITGB1, ITIH1, ITIH2, ITIH3, KCTD12, KPNA3, KPNB1, KRT1, KRT10, KRT14, KRT2, KRT5, KRT85, KRT9, KYNU, LAMA2, LAMA4, LAMA5, LAMB1, LAMB2, LAMC1, LAMC2, LAMP1, LAMP2, LAP3, LARS1, LASP1, LDHA, LDHB, LENG9, LGALS1, LGALS3, LGALS3BP, LGMN, LMAN2, LMNA, LMNB1, LOX, LOXL1, LOXL2, LOXL3, LOXL4, LPP, LRP1, LTA4H, LTBP1, LTBP2, LTBP3, LTBP4, LTF, LUM, MAMDC2, MAN1A1, MAN2A1, MAN2B1, MANBA, MAP1B, MAP4, MARCKS, MARCKSL1, MAT2A, MBP, MDH1, MDH2, MEGF10, MET, METRNL, MFAP2, MFGE8, MGAT1, MIF, MINPP1, MMP1, MMP12, MMP13, MMP19, MMP2, MMP3, MMP8, MRC2, MSN, MTAP, MTDH, MVP, MX1, MXRA5, MXRA8, MYH9, MYL6, MYO18A, MYT1L, NAGA, NAMPT, NAP1L1, NAP1L4, NARS1, NBEAL2, NBL1, NIBAN2, NID1, NID2, NME1, NME1-NME2, NNMT, NONO, NPEPPS, NPM1, NRCAM, NRP1, NRP2, NT5E, NTM, NTN1, NTN4, NUCB1, NUCKS1, NUCLEOLIN, NUP188, NXN, OAF, OLFML2A, OLFML2B, OLFML3, OPLAH, OSBP, OSMR, OTUB1, P4HB, PA2G4, PACSIN1, PAFAH1B1, PAICS, PALLD, PAM, PAPLN, PAPPA, PARK7, PCBP1, PCBP3, PCMT1, PCOLCE, PDAP1, PDCD1LG2, PDCD6IP, PDGFC, PDIA3, PDIA4, PDIA6, PDLIM1, PDLIM7, PEBP1, PFKP, PFN1, PGAM1, PGD, PGK1, PGM1, PGM3, PKM, PLAT, PLAU, PLBD2, PLD3, PLEC, PLOD1, PLOD3, PLS3, PLTP, PLXNB2, POSTN, POU2F3, PPA1, PPIA, PPIB, PPIC, PPP1CA, PRCP, PRDX1, PRDX3, PRDX6, PREP, PRMT1, PROS1, PRSS23, PSAP, PSAT1, PSMA3, PSMA4, PSMA5, PSMA8, PSMB1, PSMB3, PSMB4, PSMB6, PSMB7, PSMB8, PSMB9, PSMC1, PSMC2, PSMC3, PSMC4, PSMC6, PSMD12, PSMD7, PSME1, PTGDS, PTK7, PTPRG, PTX3, PXDN, PYGB, PYGL, QPCT, QSOX1, RAB30, RAB7A, RAC1, RANBP3, RARRES1, RARS1, RBBP7, RBMX, RBP1, RCN1, REV1, RGMB, RNH1, RNPEP, RPL13, RPL22, RPL29, RPL4, RPL6, RPLP0, RPS2, RPS27A, RPS3, RPS9, RPSA, RRBP1, SCFD1, SCRN1, SDF4, SEC13, SEC23A, SELENBP1, SEMA3C, SEMA7A, SERPINA1, SERPINA3, SERPINB6, SERPINB7, SERPINC1, SERPINE1, SERPINE2, SERPINF1, SERPING1, SERPINH1, SERPINI1, SFPQ, SFRP1, SFRP2, SGSH, SH3BGRL, SHFL, SIAE, SLC38A10, SMOC1, SNAP91, SND1, SNED1, SOD1, SOD2, SOD3, SORD, SPARC, SPOCK1, SPTAN1, SRGN, SRPX, SRPX2, SRSF1, SSB, SSC5D, ST8SIA4, STAT1, STC1, STIP1, STXBP1, SUB1, SUCLG2, SULF1, SULF2, SYNCRIP, TAF15, TAGLN, TAGLN2, TARS1, TCEAL3, TCN2, TCP1, TFPI, TFPI2, TGFB1, TGFB2, TGFBI, TGFBR2, TGM2, THBS1, THBS2, THBS3, TIMP1, TIMP2, TIMP3, TKT, TLN1, TMEM132A, TNC, TNFAIP2, TNFAIP6, TNFRSF11B, TNFRSF1A, TPI1, TPM3, TPM4, TPP1, TPT1, TRIM25, TUBA1A, TUBA1B, TUBAL3, TUBB, TUBB2A, TUBB4B, TXN, TXNRD1, TYMP, UBA1, UGDH, UGP2, USP14, USP5, VARS1, VASN, VAT1, VCAM1, VCAN, VCL, VCP, VEGFA, VEGFC, VIM, VPS26A, VPS35, VTN, VWA1, WARS1, WDR1, WDR77, WNT5A, XPNPEP1, XRCC5, XRCC6, ZNF438, ZYX

Column: mmc5.xlsx-Proteins_Stimulated_astrocyte_3-Gene_Symbol
Caption: Supplemental Table S7
Genes (656): ABI3BP, ACAA2, ACLY, ACO1, ACO2, ACOT7, ACTC1, ACTG1, ACTN1, ACTN4, ACTR2, ACTR3, ADAM9, ADAMTS1, ADAMTS12, ADAMTSL1, ADD3, ADSS2, AEBP1, AGRN, AHCY, AHNAK, AKAP12, AKR1A1, ALB, ALCAM, ALDH9A1, ALDOA, ALDOC, ANGPT1, ANGPTL2, ANGPTL4, ANK3, ANKFY1, ANPEP, ANXA2, AP2B1, APLP2, APOE, APP, ARCN1, ARF5, ARHGAP1, ARHGDIA, ARPC1B, ARPC2, ARSA, ASAH1, ASNS, ATF6B, ATP5F1B, ATP6AP2, ATRN, AXL, B2M, B4GALT1, BASP1, BGN, BLVRA, BMP1, BSG, BTD, C1R, C1RL, C1S, C2, C3, C7, CALD1, CALR, CAND1, CANT1, CAP1, CAPG, CAPN2, CAPZA1, CAPZA2, CAPZB, CAST, CBR3, CCBE1, CCDC80, CCL2, CCN1, CCN2, CCT2, CCT3, CCT4, CCT6A, CCT7, CCT8, CD109, CD14, CD248, CD44, CD63, CDH11, CDH13, CDH2, CFH, CFI, CHI3L1, CHI3L2, CHRDL1, CHST3, CKB, CLIC1, CLIC4, CLN5, CLSTN1, CLSTN2, CLSTN3, CLTC, CLU, CNBP, CNDP2, CNN2, CNN3, COL11A1, COL12A1, COL14A1, COL16A1, COL18A1, COL1A1, COL1A2, COL3A1, COL4A1, COL4A2, COL5A1, COL5A2, COL6A1, COL6A2, COL6A3, COL7A1, COPA, COPB1, COPB2, COPG1, CORO1C, COTL1, CPD, CPE, CPQ, CPXM1, CRIM1, CRYZ, CSF1, CSPG4, CSRP1, CST3, CSTB, CTHRC1, CTSA, CTSB, CTSC, CTSF, CTSO, CTSS, CTSZ, CXCL1, CXCL10, CXCL3, CXCL6, CXCL9, DAAM2, DAG1, DARS1, DCBLD2, DCN, DCTN2, DDAH2, DDX39A, DHX9, DKK1, DKK3, DLD, DNASE2, DNPEP, DPP3, DPP7, DPYSL2, DPYSL3, DRAXIN, DSG2, DSTN, DYNC1H1, ECM1, EDIL3, EEF1A1, EEF1G, EEF2, EFEMP1, EFEMP2, EIF1AY, EIF2S3, EIF3CL, EIF4A1, EMILIN1, ENO1, ENPP2, ERAP1, ERAP2, ESD, EWSR1, EXT2, EZR, F13A1, FAM20C, FAS, FASN, FBLN1, FBLN2, FBN1, FBN2, FBN3, FGFR1, FH, FHL1, FKBP10, FKBP3, FKBP4, FLNA, FLNB, FLNC, FN1, FNDC1, FSCN1, FST, FSTL1, FSTL3, FSTL5, FTH1, FUCA1, FUCA2, G6PD, GAA, GALNT10, GALNT2, GALNT5, GAPDH, GAS1, GAS6, GBA1, GBP1, GBP2, GDF15, GDI1, GDI2, GFPT1, GFRA1, GGH, GLA, GLB1, GLG1, GLO1, GLOD4, GNAS, GNB1, GNS, GOLM1, GOT1, GOT2, GPC1, GPC4, GREM1, GRN, GSN, GSR, GSTP1, H1-3, H1-5, H2BC18, HBB, HDGF, HEXA, HEXB, HGF, HK1, HLA-A, HLA-B, HLA-C, HMGA1, HMGA2, HMGB1, HNRNPA1, HNRNPA2B1, HNRNPAB, HNRNPC, HNRNPD, HNRNPK, HNRNPU, HSP90AA1, HSP90AB1, HSP90B1, HSPA13, HSPA1A, HSPA4, HSPA5, HSPA8, HSPB1, HSPD1, HSPE1-MOB4, HSPG2, HTRA1, IARS2, ICAM1, ICOSLG, IDH1, IDO1, IFI16, IGF2R, IGFBP2, IGFBP3, IGFBP4, IGFBP5, IGFBP6, IGFBP7, IL33R, IL6, IL6ST, ILF2, ILF3, IMPA1, INHBA, INS-IGF2, IQGAP1, ISG15, ITGB1, ITIH1, ITIH2, ITIH3, KDM3B, KRT1, KRT10, KRT14, KRT16, KRT2, KRT5, KRT9, L3HYPDH, LAMA4, LAMA5, LAMB1, LAMB2, LAMC1, LAMC2, LAMP1, LAMP2, LAP3, LASP1, LDHA, LDHB, LGALS1, LGALS3BP, LGMN, LMAN2, LMNA, LMNB1, LOX, LOXL1, LOXL2, LOXL3, LOXL4, LRP1, LTA4H, LTBP1, LTBP2, LTBP3, LTBP4, LTF, LUM, MAMDC2, MAN1A1, MAN2A1, MAN2B1, MANBA, MAP1B, MAP4, MARCKS, MARCKSL1, MDH1, MDH2, MEGF10, MEGF8, MET, MFGE8, MMP1, MMP13, MMP14, MMP2, MMP3, MRC2, MSN, MVP, MX1, MXRA5, MXRA8, MYH9, MYL6, NACA, NAGA, NAGLU, NAMPT, NARS1, NBL1, NIBAN2, NID1, NID2, NME1, NNMT, NPEPPS, NPM1, NPSR1, NRCAM, NRP1, NRP2, NT5E, NTM, NTN1, NUCB1, NUCKS1, NUCLEOLIN, OAF, OLFML2A, OLFML2B, OLFML3, P4HB, PA2G4, PAFAH1B1, PAICS, PALLD, PAM, PAPLN, PAPPA, PARK7, PCBP1, PCBP2, PCOLCE, PDAP1, PDCD1LG2, PDCD6IP, PDIA3, PDIA4, PDIA6, PDLIM1, PDLIM7, PEBP1, PFN1, PGAM1, PGD, PGK1, PKM, PLAT, PLAU, PLBD2, PLD3, PLEC, PLOD1, PLOD3, PLS3, PLTP, PLXNB2, POSTN, PPIA, PPIB, PPIC, PPP1CA, PPP4R4, PRCP, PRDX1, PRDX2, PRDX3, PRDX6, PREP, PRKAR1A, PRKCSH, PRNP, PROS1, PSAP, PSAT1, PSMA1, PSMA4, PSMA5, PSMA8, PSMB1, PSMB3, PSMB4, PSMB5, PSMB6, PSMB8, PSMB9, PSMC3, PSMD11, PSMD12, PSMD2, PSME1, PTGDS, PTK7, PTN, PTX3, PXDN, PYGB, PYGL, PZP, QSOX1, RANBP3, RAP1B, RARRES1, RARS1, RBBP7, RBMX, RBP1, RDX, RGMB, RNH1, RPL22, RPL23, RPL29, RPL30, RPL4, RPL5, RPLP0, RPS12, RPS2, RPS25, RPS27A, RPS3, RPS8, RPSA, RRAS, RRBP1, RSL1D1, SCRN1, SDC1, SDF4, SEC13, SEC23A, SEC24C, SEMA3C, SEMA7A, SERBP1, SERPINA1, SERPINA3, SERPINB1, SERPINB6, SERPINB7, SERPINC1, SERPINE1, SERPINE2, SERPINF1, SERPINH1, SF3B3, SFPQ, SFRP1, SGSH, SH3BGRL, SHFL, SIAE, SLC35A2, SLC38A10, SLC39A10, SND1, SNED1, SNRNP200, SOD1, SOD2, SOD3, SPARC, SPOCK1, SPTAN1, SRGN, SRPX, SRPX2, SRSF1, SRSF2, SSB, SSC5D, STAT1, STAT3, STC2, STIM2, STON2, SUB1, SUCLG1, SULF2, TAGLN, TAGLN2, TARS1, TCP1, TENM3, TEX30, TFPI, TFPI2, TFRC, TGFB1, TGFB2, TGFBI, TGM2, THBS1, THBS2, THBS3, TIMP1, TIMP2, TIMP3, TKT, TLN1, TMA7, TMEM132A, TNC, TNFAIP2, TNFAIP6, TNFRSF11B, TNFRSF1A, TOP1, TPI1, TPM3, TPM4, TPP1, TPT1, TRIM28, TTC24, TUBA1B, TUBA1C, TUBAL3, TUBB, TUBB2A, TUBB3, TXN, TXNRD1, TYMP, UBA1, UBE2Z, UBR4, UGP2, USH2A, USO1, USP5, VASN, VAT1, VCAM1, VCAN, VCL, VCP, VEGFA, VEGFC, VIM, VN1R5, VPS26A, VTN, VWA1, WARS1, WDR1, WNT5A, XYLT2, YWHAQ, ZZZ3
